Source: Rummagene, which extracts columns of genes from supplementary tables. Genes are given as human symbols even where the study used another organism, and not in the table's order.

Genes (15): PRDX6 PTGS1 ATOX1 EPHX2 NOX5 MT3 MBL2 SIRT2 SLC7A11 MPO SOD1 MPV17 BNIP3 TXNRD1 TPO
Column: ijms-21-08707.nxml--GENE
Caption: where DPPH targeted genes involved in these three pathways (Figure 2 and Figure 3). **Table 1**  Functional role of genes found up- or downregulated in PNT2 cells treated with DPPHOXIDATIVE STRESSPRDX6TXNRD1SOD1NOX5TPOEPHX2MT3INFLAMMATIONMPOPTGS1ATOX1MBL2SURVIVAL/CELL DEATHBNIP3SLC7A11MPV17SIRT2

Paper: PMC7698958
